Paper: PMC13680962
Source: Rummagene, which extracts columns of genes from supplementary tables. Genes are given as human symbols even where the study used another organism, and not in the table's order.

Column: v1.xml-Table_2-Gene
Genes (9): ACP1, BCL2L11, BMP7, CYP1A2, GRIN3A, MTHFR, NOS3, NWD2, SERPINE1
